Source: Rummagene, which extracts columns of genes from supplementary tables. Genes are given as human symbols even where the study used another organism, and not in the table's order.

Genes (67): IL6 TNF CTLA4 IL4 CEACAM1 PVR CD163 TGFB3 TNFRSF14 CD276 LAG3 TGFB1 STAT4 HAVCR2 PDCD1LG2 IL9 CD4 LGALS3 TIGIT VTCN1 CD96 IL10 CD3D TNFRSF18 CD160 CSF2 TBX21 PDCD1 IL13 IL5 CD274 ICOS LGALS9 STAT1 CD8A TMIGD2 TNFRSF4 CD80 BTLA IDO1 TNFRSF9 CD3G TNFSF4 IL12RB2 CD226 CD3E STAT6 CD86 IFNG HHLA2 TNFSF9 TNFSF14 IL3 IL2RB FOXP3 CD70 IL18R1 CD40LG CD40 GATA3 CD28 LTA VSIR CD27 TNFSF18 TGFB2 IL2
Column: pone.0216825.s008.docx-0-S1_Table_List_of_cancer_immunotherapy-related_genes_1
Caption: cells, type 2 T helper cells, regulatory T cells, stimulatory checkpoint, and inhibitory checkpoint (**S1 Table**)  List of cancer immunotherapy-related genes.(DOCX)  Click here for additional data file

Paper: PMC6510475
